Paper: PMC5870938
Gene lists read by software from the paper's tables and supplementary files (Rummagene). Names were converted to human gene symbols, whatever the organism studied; row order is not kept.

Column: pone.0194581.s002.xlsx-Chr_21_genes-Expression_values_for_chromosome_21_genes
Caption: transcripts (810 up, 834 down) with differential expression between trisomic and disomic iPSCs (see **S1 Table**)  Transcript accumulation in iPSCs.(XLSX)  Click here for additional data file
Genes (147): ATP5PO, MIS18A, ZBTB21, SLC5A3, MRPL39, NDUFV3, SETD4, TCP10L, OLIG1, BRWD1, RBM11, URB1, S100B, GATD3, PCNT, CHODL, IFNAR1, ABCG1, PAXBP1, PFKL, B3GALT5, SUMO3, VPS26C, ATP5PF, NCAM2, WDR4, PCP4, ITGB2, SCAF4, PDXK, MAP3K7CL, MX1, CHAF1B, SON, CBR3, DYRK1A, CCT8, HLCS, USP16, RCAN1, GABPA, PIGP, MCM3AP, USP25, TIAM1, C21orf58, SLC19A1, DSCAM, CLIC6, PSMG1, IFNGR2, PDE9A, SOD1, LCA5L, KRTAP13-4, COL6A2, GART, TRPM2, ICOSLG, PRMT2, HSF2BP, H2BC12L, ADARB1, BACH1, HSPA13, TMPRSS2, SIK1, PWP2, CYYR1, ITSN1, DNAJC28, U2AF1, RSPH1, RIPPLY3, PCBP3, TRAPPC10, POFUT2, MRPS6, ADAMTS1, HUNK, CRYZL1, SH3BGR, FAM3B, IGSF5, MX2, PRDM15, CBR1, DONSON, CBS, COL18A1, C21orf91, RRP1B, PTTG1IP, DOP1B, IL10RB, C2CD2, APP, TMEM50B, AGPAT3, RIPK4, LSS, LRRC3, UBE2G2, RRP1, NRIP1, GET1, CFAP410, KCNJ15, AIRE, YBEY, SMIM11, SLC37A1, KCNJ6, OLIG2, FTCD, UMODL1, SYNJ1, TTC3, KCNE2, SAMSN1, ERG, JAM2, ETS2, CFAP298, TMPRSS3, TFF3, SPATC1L, EVA1C, ERVH48-1, RUNX1, TSPEAR, PKNOX1, ADAMTS5, IFNAR2, MORC3, BTG3, KCNE1, RWDD2B, COL6A1, GRIK1, DIP2A, CXADR, BACE2, HMGN1, CSTB, SLX9, LTN1

Column: pone.0194581.s003.xlsx-Chr_21_genes-Expression_values_for_chromosome_21_genes
Caption: trisomic cells, 1165 down differentially expressed in the trisomic and disomic neuronal cultures (See **S2 Table**)  Transcript accumulation in cortical neuronal cultures.(XLSX)  Click here for additional data file
Genes (146): HMGN1, ATP5PF, CFAP298, HSPA13, KCNE1, ITSN1, WDR4, IFNAR1, TIAM1, TRAPPC10, USP16, PWP2, USP25, SPATC1L, SETD4, ICOSLG, PCBP3, ADAMTS1, PCP4, DONSON, PFKL, GABPA, C21orf91, NDUFV3, SLC37A1, PAXBP1, ADAMTS5, DOP1B, GRIK1, COL18A1, SYNJ1, RRP1B, OLIG2, ABCG1, TSPEAR, SON, AGPAT3, MRPL39, CHODL, LSS, H2BC12L, GET1, U2AF1, IFNGR2, BACE2, TRPM2, SLC5A3, DYRK1A, HSF2BP, ADARB1, GART, TMPRSS3, ATP5PO, C2CD2, HLCS, CRYZL1, MAP3K7CL, SAMSN1, OLIG1, CLIC6, NRIP1, ZBTB21, LTN1, CYYR1, ETS2, CCT8, IGSF5, LCA5L, MX2, RWDD2B, SIK1, MIS18A, RRP1, APP, TMEM50B, GATD3, BRWD1, RIPK4, SLC19A1, UMODL1, ITGB2, LRRC3, CBS, PSMG1, NCAM2, EVA1C, PRDM15, KCNE2, URB1, RIPPLY3, SOD1, S100B, MX1, COL6A1, BTG3, CBR3, VPS26C, BACH1, PIGP, TCP10L, SH3BGR, DSCAM, MCM3AP, DNAJC28, CBR1, YBEY, IFNAR2, JAM2, MORC3, PRMT2, RSPH1, CHAF1B, B3GALT5, IL10RB, HUNK, PDE9A, SUMO3, RCAN1, PCNT, ERG, CFAP410, EPCIP, POFUT2, COL6A2, KCNJ6, SLX9, KCNJ15, TMPRSS15, FTCD, PTTG1IP, TTC3, UBE2G2, SMIM11, MRPS6, C21orf58, TMPRSS2, SIM2, RBM11, CSTB, RUNX1, CRYAA, PKNOX1, SCAF4, PDXK, CXADR, DIP2A

Column: pone.0194581.s004.xlsx-Sheet1-Unnamed_0
Caption: the derived cortical neuron cultures (using a conservative adjusted P value < 0.01). (See **S3 Table**)  Genes with altered splicing in iPSC and cortical neuronal cultures.(XLSX)  Click here for additional data file
Genes (104): PER3, SON, PRDX4, ELP5, FGF13, ZNF280D, MED28, FLT1, NFU1, CORO1C, EIF3E, MYO10, KCTD17, DDX55, CACNA1A, CALD1, ZNF880, CALM1, SORBS2, STK25, PICALM, PLEKHH3, UBE2G2, DDX6, RRAS2, GART, SLC4A8, TPM4, POLR2B, PRUNE2, ZFTRAF1, TPM1, LSM8, APOO, CYRIB, RAE1, SESTD1, COL6A2, DMKN, TFPI, MRFAP1, ADGRL3, EPB41L2, ACHE, NABP2, BUD23, ZNF169, ILF3, ZNF124, SLF1, KHDRBS1, DMD, OLFM1, YPEL3, ZNF578, NSUN2, SLC6A15, SLC2A14, NAALADL1, DNM2, MMAB, NECAP2, DLL3, CSRNP3, SQSTM1, AXIN1, C11orf58, TXNRD2, TP53, ABHD12B, FERMT2, CCNB1IP1, WNK2, BKGD, SLC20A2, MNT, POLR1H, ZMIZ2, RASIP1, NANOG, DDX51, VASH2, ZFYVE21, THEM4, RNF220, CDCA3, RPS24, VWA1, OTUD5, SRP9, PNISR, RBM3, RNF41, ZNF251, SLC38A2, GTF3C5, DIP2A, SFSWAP, CATSPER4, JMJD1C, RPL30, ISOC2, GRM4, COL27A1

Column: pone.0194581.s004.xlsx-Sheet1-Unnamed_3
Genes (35): ELMOD3, XPR1, SH3GLB1, PITPNA, ENC1, RUFY3, DDX17, NUDT21, MYO6, DHX29, SLC38A2, NDUFA10, IDH2, FLNA, FN1, RPL11, FUS, FYRD1, EEF1A1, PLXNA2, DOT1L, SMARCA4, ASNS, OGA, ZMIZ1, ARHGAP32, PRKACB, GMPS, ALDH7A1, MACROH2A1, SETD7, ENAH, HNRNPA1, WNK1, GNAQ
